Paper: PMC8192207
Source: Rummagene, which extracts columns of genes from supplementary tables. Genes are given as human symbols even where the study used another organism, and not in the table's order.

Column: JHE2021-5536330.pdf-3-TERT
Genes (11): CELF4, EIF4E3, LIN28B, LRRFIP2, LUZP4, POP1, PPARGC1A, PPARGC1B, RBM47, TDRD5, TDRD7
